Paper: PMC8047102
Source: Rummagene, which extracts columns of genes from supplementary tables. Genes are given as human symbols even where the study used another organism, and not in the table's order.

Column: Table_1.docx-0-Analyte
Caption: injury scores and subsequent analyses were pooled by sex for Sham treatment only ( **Supplementary Table 1**)  Click here for additional data file
Genes (5): C5, CCL2, TNF, IL10, C3
